Paper: PMC12056600
Gene lists read by software from the paper's tables and supplementary files (Rummagene). Names were converted to human gene symbols, whatever the organism studied; row order is not kept.

Column: HEM3-9-e70141.nxml-Table_2-Unnamed_0
Genes (5): EP300 FOXO1 GNA13 KMT2D TP53

Column: HEM3-9-e70141-s001.docx-2-Unnamed_0
Genes (30): ARID1A ATM BCL6 BTG1 CARD11 CCND3 CD79B CREBBP DTX1 EBF1 EP300 EZH2 FOXO1 GNA13 H1-2 H1-4 IRF8 KMT2C KMT2D MTOR NOTCH2 PIM1 SOCS1 STAT6 TBL1XR1 TET2 TNFAIP3 TNFRSF14 TP53 ZNF608
